Gene lists read by software from the paper's tables and supplementary files (Rummagene). Names were converted to human gene symbols, whatever the organism studied; row order is not kept.

Genes (207): ACP5, ADA, ADA2, ADAMTS13, AICDA, AIRE, ALPK1, AP3B1, ARHGEF1, ARPC1B, ASAH1, ATM, BCL11B, BRCA2, BTK, C1QA, C1QC, C2, C5, C6, C7, C8A, C9, CARD11, CARD14, CARD9, CARMIL2, CBL, CCDC40, CCNO, CD3D, CD40, CD40LG, CD46, CD79A, CEBPE, CFH, CFI, CFTR, CHD7, CHEK2, CIITA, CLCN7, CLPB, COL7A1, CORO1A, CTC1, CTLA4, CTSC, CXCR4, CYBA, CYBB, DCLRE1C, DDX41, DGAT1, DIAPH1, DKC1, DNAAF11, DNAAF5, DNAH1, DNAH5, DNMT3B, DOCK2, DOCK8, DUOX2, ELANE, EPCAM, EPG5, ERCC2, ERCC6L2, FANCA, FANCG, FANCI, FANCM, FAS, FERMT1, FERMT3, FNIP1, FOXN1, FOXP3, G6PC3, G6PD, GATA2, GJB2, HAX1, HELLS, IFNAR1, IFNGR1, IKBKB, IKZF1, IL10RA, IL10RB, IL12B, IL12RB1, IL1RN, IL2RG, IL36RN, IL6ST, IL7R, IRAK4, IRF2BP2, ITGB2, ITK, JAGN1, JAK2, JAK3, KMT2A, KMT2D, LCK, LIG4, LPIN2, LRBA, LYST, MAGT1, MALT1, MBD4, MEFV, MPL, MSN, MVK, MYO5B, NBAS, NBN, NCF2, NF1, NFE2L2, NFIA, NFKB1, NFKB2, NFKBIA, NHEJ1, NLRP1, NLRP12, NLRP3, NOD2, ODAD1, OFD1, ORAI1, PARN, PEPD, PGM3, PIK3CD, PIK3R1, PMM2, PNP, POLR3A, PRF1, PRKCD, PRKDC, PSMB8, PSTPIP1, RAB27A, RAC2, RAG1, RAG2, RASGRP1, RBCK1, RELA, RFX5, RFXANK, RFXAP, RNF31, RPGR, RSPH4A, RTEL1, RUNX1, SERPING1, SH2D1A, SI, SKIC3, SLC37A4, SP110, SPINK5, SRP54, STAT1, STAT2, STAT3, STAT5B, STING1, STK4, STXBP2, TAP1, TAP2, TBX1, TCF3, TCIRG1, TCN2, TGFB1, TMPRSS15, TNFAIP3, TNFRSF13B, TNFRSF1A, TNFRSF9, TP53, TRAF3, TRAF3IP2, TRNT1, TUBB1, TYK2, TYR, UNC13D, USB1, VPS13B, WAS, XIAP, ZAP70, ZBTB24
Column: jhi_20250192_tables2.xlsx-Suppl_Table_2_Final-Unnamed_1

Genes (204): ACD, ACP5, ACTB, ADA, ADA2, ADAM17, ADAR, AICDA, AIRE, AK2, AP3B1, ATM, B2M, BCL10, BLNK, BLOC1S6, BTK, CARD11, CARD14, CARD9, CASP10, CASP8, CD247, CD27, CD3D, CD3E, CD3G, CD40LG, CD79A, CD79B, CD8A, CEBPE, CHD7, CIITA, CLPB, COPA, CORO1A, CR2, CSF2RA, CSF3R, CTC1, CTLA4, CTPS1, CTSC, CXCR4, CYBA, CYBB, DCLRE1B, DCLRE1C, DKC1, DNMT3B, DOCK2, DOCK8, ELANE, EPG5, FADD, FAS, FASLG, FERMT3, FOXN1, FOXP3, FPR1, G6PC3, GATA2, GFI1, HAX1, ICOS, IFIH1, IFNGR1, IFNGR2, IGLL1, IKBKB, IL10, IL10RA, IL10RB, IL12B, IL12RB1, IL17F, IL17RA, IL17RC, IL1RN, IL21, IL21R, IL2RA, IL2RG, IL36RN, IL7R, IRAK4, IRF7, IRF8, ISG15, ITCH, ITGB2, ITK, JAGN1, JAK3, LAMTOR2, LCK, LIG4, LPIN2, LRBA, LYST, MAGT1, MALT1, MAP3K14, MEFV, MOGS, MVK, MYD88, NBN, NCF2, NCF4, NFAT5, NFKB2, NFKBIA, NHEJ1, NHP2, NLRC4, NLRP12, NLRP3, NOD2, NOP10, ORAI1, PARN, PGM3, PIK3CD, PIK3R1, PLCG2, PMM2, PNP, POLE, PRF1, PRKCD, PRKDC, PSMB8, PSTPIP1, PTPRC, RAB27A, RAC2, RAG1, RAG2, RBCK1, RFX5, RFXANK, RFXAP, RHOH, RNASEH2A, RNASEH2B, RNASEH2C, RORC, RTEL1, SAMHD1, SEMA3E, SH2D1A, SH3BP2, SLC29A3, SLC35C1, SLC37A4, SLC7A7, SMARCAL1, SP110, SPINK5, STAT1, STAT2, STAT3, STAT5B, STIM1, STING1, STK4, STX11, STXBP2, TAP1, TAP2, TAPBP, TBX1, TCN2, TERT, TICAM1, TINF2, TLR3, TMC6, TMC8, TNFRSF13B, TNFRSF13C, TNFRSF1A, TNFRSF4, TNFSF12, TPP2, TRAF3, TRAF3IP2, TREX1, TRNT1, TTC7A, TYK2, UNC13D, UNC93B1, UNG, VPS13B, VPS45, WAS, WIPF1, XIAP, ZAP70, ZBTB24
Column: jhi_20250192_tables3.docx-0-Supplementary_Table_3_Genes_included_on_each_iteration_of_the_PI_panel_used_in_the_Jeffrey_s_Insights_program

Genes (403): ACD, ACP5, ACTB, ADA, ADA2, ADAM17, ADAR, AICDA, AIRE, AK2, ALG6, ANGPT1, ANKZF1, AP3B1, AP3D1, ARHGEF1, ARPC1B, ASAH1, ATM, ATP6AP1, B2M, BACH2, BCL10, BCL11B, BLM, BLNK, BLOC1S3, BLOC1S6, BTK, C1QA, C1QB, C1QC, C1S, C2, C3, C5, C6, C7, C8A, C8B, C9, CARD11, CARD14, CARD8, CARD9, CARMIL2, CASP10, CASP8, CBL, CCBE1, CD19, CD247, CD27, CD3D, CD3E, CD3G, CD40, CD40LG, CD46, CD55, CD59, CD79A, CD79B, CD81, CD8A, CDC42, CDCA7, CEBPE, CFB, CFD, CFH, CFI, CFP, CHD7, CIB1, CIITA, CLCN7, CLPB, COL7A1, COPA, CORO1A, CR2, CSF2RA, CSF2RB, CSF3R, CTC1, CTLA4, CTPS1, CTSC, CXCR2, CXCR4, CYBA, CYBB, CYBC1, CYP27A1, DCLRE1C, DEF6, DGAT1, DIAPH1, DKC1, DNAJC21, DNASE1L3, DNASE2, DNMT3B, DOCK2, DOCK8, DSG1, DTNBP1, DUOX2, EFL1, EIF2AK3, ELANE, EPG5, ERBIN, ERCC2, ERCC3, ERCC6L2, EXTL3, FADD, FANCA, FANCB, FANCE, FANCF, FANCI, FANCL, FAS, FASLG, FAT4, FCHO1, FERMT1, FERMT3, FOXI3, FOXN1, FOXP3, FPR1, G6PC1, G6PC3, G6PD, GATA2, GFI1, GINS1, GTF2E2, GTF2H5, GUCY2C, HAX1, HELLS, HMOX1, HPS1, HPS3, HPS4, HPS5, HPS6, HTRA2, HYOU1, ICOS, ICOSLG, IFIH1, IFNAR1, IFNAR2, IFNGR1, IFNGR2, IGLL1, IKBKB, IL10, IL10RA, IL10RB, IL12B, IL12RB1, IL12RB2, IL17F, IL17RA, IL17RC, IL1RN, IL21, IL21R, IL23R, IL2RA, IL2RB, IL2RG, IL36RN, IL6R, IL6ST, IL7R, IRAK4, IRF2BP2, IRF4, IRF7, IRF8, IRF9, ISG15, ITCH, ITGAM, ITGB2, ITK, JAGN1, JAK1, JAK3, KDM6A, KMT2A, KMT2D, LAMTOR2, LAT, LCK, LCT, LIG1, LIG4, LIPA, LPIN2, LRBA, LRRC8A, LYN, LYST, MAGT1, MALT1, MAP3K14, MCM4, MEFV, MOGS, MPLKIP, MRTFA, MS4A1, MSN, MTHFD1, MVK, MYD88, MYO5B, MYSM1, NBAS, NBN, NCF2, NCF4, NCSTN, NEUROG3, NFAT5, NFE2L2, NFKB1, NFKB2, NFKBIA, NHEJ1, NHP2, NLRC4, NLRP1, NLRP12, NLRP3, NOD2, NOP10, NSMCE3, OAS1, ORAI1, OSTM1, OTULIN, PARN, PAX1, PEPD, PGM3, PIK3CD, PIK3R1, PLCG2, PMM2, PNP, POLA1, POLD1, POLE, POLE2, POLR3A, POMP, PRF1, PRKCD, PRKDC, PSENEN, PSMA3, PSMB4, PSMB8, PSMG2, PSTPIP1, PTPRC, RAB27A, RAC2, RAG1, RAG2, RANBP2, RASGRP1, RBCK1, RELA, RELB, RFX5, RFXANK, RFXAP, RHOH, RIGI, RIPK1, RNASEH2A, RNASEH2B, RNASEH2C, RNF113A, RNF168, RNF31, RORC, RPSA, RTEL1, SAMD9, SAMD9L, SAMHD1, SAR1B, SCO2, SEC61A1, SEMA3E, SERPING1, SH2D1A, SH3BP2, SH3KBP1, SI, SIAE, SKIC2, SKIC3, SLC26A3, SLC29A3, SLC35C1, SLC37A4, SLC39A7, SLC46A1, SLC5A1, SLC7A7, SLC9A3, SLX4, SMARCAL1, SMARCD2, SNX10, SP110, SPINK5, SPINT2, SPPL2A, SRP54, SRP72, STAT1, STAT2, STAT3, STAT4, STAT5B, STIM1, STING1, STK4, STN1, STX11, STX3, STXBP2, TAOK2, TAP1, TAP2, TAPBP, TBX1, TCF3, TCIRG1, TCN2, TERT, TFRC, TGFB1, TGFBR1, TGFBR2, THBD, TICAM1, TIMM50, TINF2, TLR3, TMC6, TMC8, TNFAIP3, TNFRSF11A, TNFRSF13B, TNFRSF13C, TNFRSF1A, TNFRSF4, TNFRSF6B, TNFRSF9, TNFSF11, TNFSF12, TONSL, TOP2B, TP63, TPP2, TRAF3, TRAF3IP2, TREX1, TRNT1, TTC7A, TYK2, UNC13D, UNC45A, UNC93B1, UNG, USB1, VAV1, VPS13B, VPS45, WAS, WDR1, WIPF1, WRAP53, XIAP, ZAP70, ZBTB24, ZCCHC8, ZNF341
Column: jhi_20250192_tables3.docx-0-Supplementary_Table_3_Genes_included_on_each_iteration_of_the_PI_panel_used_in_the_Jeffrey_s_Insights_program_1

Genes (570): ABCB7, ABCG5, ABCG8, ACAN, ACD, ACP5, ACTB, ACTN1, ADA, ADA2, ADAM17, ADAMTS13, ADAR, ADGRE2, AICDA, AIRE, AK2, AK7, ALAS2, ALG6, ALPK1, ANGPT1, ANKRD26, ANKZF1, ANO6, AP3B1, AP3D1, ARHGEF1, ARPC1B, ASAH1, ATM, ATP6AP1, ATR, B2M, BACH2, BCL10, BCL11B, BLM, BLNK, BLOC1S3, BLOC1S6, BRCA1, BRCA2, BRIP1, BTK, C1QA, C1QB, C1QC, C1S, C2, C3, C5, C6, C7, C8A, C8B, C9, CARD11, CARD14, CARD8, CARD9, CARMIL2, CASP10, CASP8, CBL, CCBE1, CCDC39, CCDC40, CCNO, CD19, CD247, CD27, CD3D, CD3E, CD3G, CD40, CD40LG, CD46, CD55, CD59, CD79A, CD79B, CD81, CD8A, CDAN1, CDC42, CDCA7, CDIN1, CEBPE, CEP164, CFAP298, CFAP300, CFB, CFD, CFH, CFI, CFP, CFTR, CHD7, CHEK2, CIB1, CIITA, CLCN7, CLPB, COL7A1, COPA, CORO1A, CR2, CSF2RA, CSF2RB, CSF3R, CTC1, CTLA4, CTPS1, CTSC, CXCR2, CXCR4, CYBA, CYBB, CYBC1, CYCS, CYP27A1, DBR1, DCLRE1C, DDX41, DEF6, DGAT1, DGKE, DIAPH1, DKC1, DNAAF1, DNAAF11, DNAAF19, DNAAF2, DNAAF3, DNAAF4, DNAAF5, DNAAF6, DNAH1, DNAH11, DNAH5, DNAH8, DNAH9, DNAI1, DNAI2, DNAJB13, DNAJC21, DNAL1, DNASE1L3, DNASE2, DNMT3B, DOCK2, DOCK8, DRC1, DRC2, DRC4, DSG1, DTNBP1, DUOX2, EFL1, EIF2AK3, ELANE, EPCAM, EPG5, ERBIN, ERCC2, ERCC3, ERCC4, ERCC6L2, ETV6, EXTL3, FADD, FANCA, FANCB, FANCC, FANCD2, FANCE, FANCF, FANCG, FANCI, FANCL, FANCM, FAS, FASLG, FAT4, FCHO1, FERMT1, FERMT3, FLI1, FNIP1, FOXI3, FOXN1, FOXP3, FPR1, G6PC1, G6PC3, G6PD, GATA1, GATA2, GFI1, GINS1, GLRX5, GP1BA, GP6, GP9, GTF2E2, GTF2H5, GUCY2C, HAX1, HELLS, HMOX1, HPS1, HPS3, HPS4, HPS5, HPS6, HTRA2, HYOU1, ICOS, ICOSLG, IFIH1, IFNAR1, IFNAR2, IFNGR1, IFNGR2, IGLL1, IKBKB, IKZF1, IL10, IL10RA, IL10RB, IL12B, IL12RB1, IL12RB2, IL17F, IL17RA, IL17RC, IL18BP, IL1RN, IL21, IL21R, IL23R, IL2RA, IL2RB, IL2RG, IL36RN, IL6R, IL6ST, IL7R, IRAK4, IRF2BP2, IRF4, IRF7, IRF8, IRF9, ISG15, ITCH, ITGA2B, ITGAM, ITGB2, ITGB3, ITK, JAGN1, JAK1, JAK2, JAK3, KAT6A, KDM1A, KDM6A, KIF23, KIT, KLF1, KLHDC8B, KMT2A, KMT2D, LAMTOR2, LARS2, LAT, LCK, LCT, LIG1, LIG4, LIPA, LPIN2, LRBA, LRRC56, LRRC8A, LYN, LYST, MAD2L2, MAGT1, MALT1, MAP3K14, MBD4, MCIDAS, MCM4, MECOM, MEFV, MLH1, MOGS, MPL, MPLKIP, MRTFA, MS4A1, MSH2, MSH6, MSN, MTHFD1, MVK, MYD88, MYH9, MYO5B, MYSM1, NAF1, NBAS, NBN, NCF2, NCF4, NCKAP1L, NCSTN, NDUFB11, NEUROG3, NF1, NFAT5, NFE2L2, NFKB1, NFKB2, NFKBIA, NHEJ1, NHP2, NLRC4, NLRP1, NLRP12, NLRP3, NME8, NOD2, NOP10, NOTCH2, NPAT, NSMCE3, OAS1, ODAD1, ODAD2, ODAD3, OFD1, ORAI1, OSTM1, OTULIN, P2RY12, PALB2, PARN, PAX1, PEPD, PGM3, PIK3CD, PIK3R1, PLA2G4A, PLCG2, PLG, PLVAP, PMM2, PMS2, PNLIP, PNP, POLA1, POLD1, POLD2, POLE, POLE2, POLR3A, POLR3F, POMP, POT1, PRF1, PRKCD, PRKDC, PSENEN, PSMA3, PSMB4, PSMB8, PSMG2, PSTPIP1, PTEN, PTPRC, PUS1, RAB27A, RAC2, RAD51, RAD51C, RAG1, RAG2, RANBP2, RASGRP1, RASGRP2, RBCK1, RBM8A, RECQL4, REL, RELA, RELB, RFWD3, RFX5, RFXANK, RFXAP, RHOH, RIGI, RIPK1, RNASEH2A, RNASEH2B, RNASEH2C, RNF113A, RNF168, RNF31, RORC, RPGR, RPL11, RPL15, RPL18, RPL19, RPL23, RPL26, RPL27, RPL31, RPL35, RPL35A, RPL5, RPL9, RPS10, RPS15A, RPS19, RPS24, RPS26, RPS27, RPS28, RPS29, RPS7, RPSA, RSPH1, RSPH3, RSPH4A, RSPH9, RTEL1, RUNX1, SAMD9, SAMD9L, SAMHD1, SAR1B, SBF2, SCO2, SEC23B, SEC61A1, SEMA3E, SERPING1, SGPL1, SH2D1A, SH3BP2, SH3KBP1, SI, SIAE, SKIC2, SKIC3, SLC10A2, SLC19A2, SLC25A38, SLC26A3, SLC29A3, SLC35C1, SLC37A4, SLC39A7, SLC46A1, SLC51B, SLC5A1, SLC7A7, SLC9A3, SLX4, SMARCAL1, SMARCD2, SNX10, SP110, SPAG1, SPINK5, SPINT2, SPPL2A, SRP54, SRP72, STAT1, STAT2, STAT3, STAT4, STAT5B, STIM1, STING1, STK4, STN1, STX11, STX3, STXBP2, TAOK2, TAP1, TAP2, TAPBP, TBX1, TBXA2R, TCF3, TCIRG1, TCN2, TERF2IP, TERT, TET2, TFRC, TGFB1, TGFBR1, TGFBR2, THBD, THPO, TICAM1, TIMM50, TINF2, TLR3, TLR7, TMC6, TMC8, TMPRSS15, TNFAIP3, TNFRSF11A, TNFRSF13B, TNFRSF13C, TNFRSF1A, TNFRSF4, TNFRSF6B, TNFRSF9, TNFSF11, TNFSF12, TONSL, TOP2B, TP53, TP63, TPP2, TRAF3, TRAF3IP2, TREX1, TRNT1, TSR2, TTC7A, TUBB1, TYK2, UBE2T, UNC13D, UNC45A, UNC93B1, UNG, USB1, VAV1, VIPAS39, VPS13B, VPS33B, VPS45, WAS, WDR1, WIPF1, WNT2B, WRAP53, XIAP, XRCC2, YARS2, ZAP70, ZBTB24, ZCCHC8, ZMYND10, ZNF341
Column: jhi_20250192_tables3.docx-0-Supplementary_Table_3_Genes_included_on_each_iteration_of_the_PI_panel_used_in_the_Jeffrey_s_Insights_program_2

Genes (571): ABCB7, ABCG5, ABCG8, ACAN, ACD, ACP5, ACTB, ACTN1, ADA, ADA2, ADAM17, ADAMTS13, ADAR, ADGRE2, AICDA, AIRE, AK2, AK7, ALAS2, ALG6, ALPK1, ANGPT1, ANKRD26, ANKZF1, ANO6, AP3B1, AP3D1, ARHGEF1, ARPC1B, ASAH1, ATM, ATP6AP1, ATR, B2M, BACH2, BCL10, BCL11B, BLM, BLNK, BLOC1S3, BLOC1S6, BRCA1, BRCA2, BRIP1, BTK, C1QA, C1QB, C1QC, C1S, C2, C3, C5, C6, C7, C8A, C8B, C9, CARD11, CARD14, CARD8, CARD9, CARMIL2, CASP10, CASP8, CBL, CCBE1, CCDC39, CCDC40, CCNO, CD19, CD247, CD27, CD3D, CD3E, CD3G, CD40, CD40LG, CD46, CD55, CD59, CD79A, CD79B, CD81, CD8A, CDAN1, CDC42, CDCA7, CDIN1, CEBPE, CEP164, CFAP298, CFAP300, CFB, CFD, CFH, CFI, CFP, CFTR, CHD7, CHEK2, CIB1, CIITA, CLCN7, CLPB, COL7A1, COPA, CORO1A, CR2, CSF2RA, CSF2RB, CSF3R, CTC1, CTLA4, CTPS1, CTSC, CXCR2, CXCR4, CYBA, CYBB, CYBC1, CYCS, CYP27A1, DBR1, DCLRE1C, DDX41, DEF6, DGAT1, DGKE, DIAPH1, DKC1, DNAAF1, DNAAF11, DNAAF19, DNAAF2, DNAAF3, DNAAF4, DNAAF5, DNAAF6, DNAH1, DNAH11, DNAH5, DNAH8, DNAH9, DNAI1, DNAI2, DNAJB13, DNAJC21, DNAL1, DNASE1L3, DNASE2, DNMT3B, DOCK2, DOCK8, DRC1, DRC2, DRC4, DSG1, DTNBP1, DUOX2, EFL1, EIF2AK3, ELANE, EPCAM, EPG5, ERBIN, ERCC2, ERCC3, ERCC4, ERCC6L2, ETV6, EXTL3, FADD, FANCA, FANCB, FANCC, FANCD2, FANCE, FANCF, FANCG, FANCI, FANCL, FANCM, FAS, FASLG, FAT4, FCHO1, FERMT1, FERMT3, FLI1, FNIP1, FOXI3, FOXN1, FOXP3, FPR1, G6PC1, G6PC3, G6PD, GATA1, GATA2, GFI1, GINS1, GLRX5, GP1BA, GP6, GP9, GTF2E2, GTF2H5, GUCY2C, HAX1, HELLS, HMOX1, HPS1, HPS3, HPS4, HPS5, HPS6, HTRA2, HYOU1, ICOS, ICOSLG, IFIH1, IFNAR1, IFNAR2, IFNGR1, IFNGR2, IGLL1, IKBKB, IKZF1, IL10, IL10RA, IL10RB, IL12B, IL12RB1, IL12RB2, IL17F, IL17RA, IL17RC, IL18BP, IL1RN, IL21, IL21R, IL23R, IL2RA, IL2RB, IL2RG, IL36RN, IL6R, IL6ST, IL7R, IRAK4, IRF2BP2, IRF4, IRF7, IRF8, IRF9, ISG15, ITCH, ITGA2B, ITGAM, ITGB2, ITGB3, ITK, JAGN1, JAK1, JAK2, JAK3, KAT6A, KDM1A, KDM6A, KIF23, KIT, KLF1, KLHDC8B, KMT2A, KMT2D, LAMTOR2, LARS2, LAT, LCK, LCT, LIG1, LIG4, LIPA, LPIN2, LRBA, LRRC56, LRRC8A, LYN, LYST, MAD2L2, MAGT1, MALT1, MAP3K14, MBD4, MCIDAS, MCM4, MECOM, MEFV, MLH1, MOGS, MPL, MPLKIP, MRTFA, MS4A1, MSH2, MSH6, MSN, MTHFD1, MVK, MYD88, MYH9, MYO5B, MYSM1, NAF1, NBAS, NBN, NCF2, NCF4, NCKAP1L, NCSTN, NDUFB11, NEUROG3, NF1, NFAT5, NFE2L2, NFKB1, NFKB2, NFKBIA, NHEJ1, NHP2, NLRC4, NLRP1, NLRP12, NLRP3, NME8, NOD2, NOP10, NOTCH2, NPAT, NSMCE3, OAS1, ODAD1, ODAD2, ODAD3, OFD1, ORAI1, OSTM1, OTULIN, P2RY12, PALB2, PARN, PAX1, PEPD, PGM3, PIK3CD, PIK3R1, PLA2G4A, PLCG2, PLG, PLVAP, PMM2, PMS2, PNLIP, PNP, POLA1, POLD1, POLD2, POLE, POLE2, POLR3A, POLR3F, POMP, POT1, PRF1, PRKCD, PRKDC, PSENEN, PSMA3, PSMB4, PSMB8, PSMG2, PSTPIP1, PTEN, PTPRC, PUS1, RAB27A, RAC2, RAD51, RAD51C, RAG1, RAG2, RANBP2, RASGRP1, RASGRP2, RBCK1, RBM8A, RECQL4, REL, RELA, RELB, RFWD3, RFX5, RFXANK, RFXAP, RHOH, RIGI, RIPK1, RNASEH2A, RNASEH2B, RNASEH2C, RNF113A, RNF168, RNF31, RORC, RPGR, RPL11, RPL15, RPL18, RPL19, RPL23, RPL26, RPL27, RPL31, RPL35, RPL35A, RPL5, RPL9, RPS10, RPS15A, RPS19, RPS24, RPS26, RPS27, RPS28, RPS29, RPS7, RPSA, RSPH1, RSPH3, RSPH4A, RSPH9, RTEL1, RUNX1, SAMD9, SAMD9L, SAMHD1, SAR1B, SBF2, SCO2, SEC23B, SEC61A1, SEMA3E, SERPING1, SGPL1, SH2D1A, SH3BP2, SH3KBP1, SI, SIAE, SKIC2, SKIC3, SLC10A2, SLC19A2, SLC25A38, SLC26A3, SLC29A3, SLC35C1, SLC37A4, SLC39A7, SLC46A1, SLC51B, SLC5A1, SLC7A7, SLC9A3, SLX4, SMARCAL1, SMARCD2, SNX10, SP110, SPAG1, SPINK5, SPINT2, SPPL2A, SRP54, SRP72, STAT1, STAT2, STAT3, STAT4, STAT5B, STAT6, STIM1, STING1, STK4, STN1, STX11, STX3, STXBP2, TAOK2, TAP1, TAP2, TAPBP, TBX1, TBXA2R, TCF3, TCIRG1, TCN2, TERF2IP, TERT, TET2, TFRC, TGFB1, TGFBR1, TGFBR2, THBD, THPO, TICAM1, TIMM50, TINF2, TLR3, TLR7, TMC6, TMC8, TMPRSS15, TNFAIP3, TNFRSF11A, TNFRSF13B, TNFRSF13C, TNFRSF1A, TNFRSF4, TNFRSF6B, TNFRSF9, TNFSF11, TNFSF12, TONSL, TOP2B, TP53, TP63, TPP2, TRAF3, TRAF3IP2, TREX1, TRNT1, TSR2, TTC7A, TUBB1, TYK2, UBE2T, UNC13D, UNC45A, UNC93B1, UNG, USB1, VAV1, VIPAS39, VPS13B, VPS33B, VPS45, WAS, WDR1, WIPF1, WNT2B, WRAP53, XIAP, XRCC2, YARS2, ZAP70, ZBTB24, ZCCHC8, ZMYND10, ZNF341
Column: jhi_20250192_tables3.docx-0-Supplementary_Table_3_Genes_included_on_each_iteration_of_the_PI_panel_used_in_the_Jeffrey_s_Insights_program_3

Genes (572): ABCB7, ABCG5, ABCG8, ACAN, ACD, ACP5, ACTB, ACTN1, ADA, ADA2, ADAM17, ADAMTS13, ADAR, ADGRE2, AICDA, AIRE, AK2, AK7, ALAS2, ALG6, ALPK1, ANGPT1, ANKRD26, ANKZF1, ANO6, AP3B1, AP3D1, ARHGEF1, ARPC1B, ASAH1, ATM, ATP6AP1, ATR, B2M, BACH2, BCL10, BCL11B, BLM, BLNK, BLOC1S3, BLOC1S6, BRCA1, BRCA2, BRIP1, BTK, C1QA, C1QB, C1QC, C1S, C2, C3, C5, C6, C7, C8A, C8B, C9, CARD11, CARD14, CARD8, CARD9, CARMIL2, CASP10, CASP8, CBL, CCBE1, CCDC39, CCDC40, CCNO, CD19, CD247, CD27, CD3D, CD3E, CD3G, CD40, CD40LG, CD46, CD55, CD59, CD79A, CD79B, CD81, CD8A, CDAN1, CDC42, CDCA7, CDIN1, CEBPE, CEP164, CFAP298, CFAP300, CFB, CFD, CFH, CFI, CFP, CFTR, CHD7, CHEK2, CIB1, CIITA, CLCN7, CLPB, COL7A1, COPA, CORO1A, CR2, CSF2RA, CSF2RB, CSF3R, CTC1, CTLA4, CTPS1, CTSC, CXCR2, CXCR4, CYBA, CYBB, CYBC1, CYCS, CYP27A1, DBR1, DCLRE1C, DDX41, DEF6, DGAT1, DGKE, DIAPH1, DKC1, DNAAF1, DNAAF11, DNAAF19, DNAAF2, DNAAF3, DNAAF4, DNAAF5, DNAAF6, DNAH1, DNAH11, DNAH5, DNAH8, DNAH9, DNAI1, DNAI2, DNAJB13, DNAJC21, DNAL1, DNASE1L3, DNASE2, DNMT3B, DOCK2, DOCK8, DRC1, DRC2, DRC4, DSG1, DTNBP1, DUOX2, EFL1, EIF2AK3, ELANE, EPCAM, EPG5, ERBIN, ERCC2, ERCC3, ERCC4, ERCC6L2, ETV6, EXTL3, FADD, FANCA, FANCB, FANCC, FANCD2, FANCE, FANCF, FANCG, FANCI, FANCL, FANCM, FAS, FASLG, FAT4, FCHO1, FERMT1, FERMT3, FLI1, FNIP1, FOXI3, FOXN1, FOXP3, FPR1, G6PC1, G6PC3, G6PD, GATA1, GATA2, GFI1, GINS1, GLRX5, GP1BA, GP6, GP9, GTF2E2, GTF2H5, GUCY2C, HAX1, HELLS, HMOX1, HPS1, HPS3, HPS4, HPS5, HPS6, HTRA2, HYOU1, ICOS, ICOSLG, IFIH1, IFNAR1, IFNAR2, IFNGR1, IFNGR2, IGLL1, IKBKB, IKZF1, IL10, IL10RA, IL10RB, IL12B, IL12RB1, IL12RB2, IL17F, IL17RA, IL17RC, IL18BP, IL1RN, IL21, IL21R, IL23R, IL2RA, IL2RB, IL2RG, IL36RN, IL6R, IL6ST, IL7R, IRAK4, IRF2BP2, IRF4, IRF7, IRF8, IRF9, ISG15, ITCH, ITGA2B, ITGAM, ITGB2, ITGB3, ITK, JAGN1, JAK1, JAK2, JAK3, KAT6A, KDM1A, KDM6A, KIF23, KIT, KLF1, KLHDC8B, KMT2A, KMT2D, LAMTOR2, LARS2, LAT, LCK, LCT, LIG1, LIG4, LIPA, LPIN2, LRBA, LRRC56, LRRC8A, LYN, LYST, MAD2L2, MAGT1, MALT1, MAP3K14, MBD4, MCIDAS, MCM4, MECOM, MEFV, MLH1, MOGS, MPL, MPLKIP, MRTFA, MS4A1, MSH2, MSH6, MSN, MTHFD1, MVK, MYD88, MYH9, MYO5B, MYSM1, NAF1, NBAS, NBN, NCF1, NCF2, NCF4, NCKAP1L, NCSTN, NDUFB11, NEUROG3, NF1, NFAT5, NFE2L2, NFKB1, NFKB2, NFKBIA, NHEJ1, NHP2, NLRC4, NLRP1, NLRP12, NLRP3, NME8, NOD2, NOP10, NOTCH2, NPAT, NSMCE3, OAS1, ODAD1, ODAD2, ODAD3, OFD1, ORAI1, OSTM1, OTULIN, P2RY12, PALB2, PARN, PAX1, PEPD, PGM3, PIK3CD, PIK3R1, PLA2G4A, PLCG2, PLG, PLVAP, PMM2, PMS2, PNLIP, PNP, POLA1, POLD1, POLD2, POLE, POLE2, POLR3A, POLR3F, POMP, POT1, PRF1, PRKCD, PRKDC, PSENEN, PSMA3, PSMB4, PSMB8, PSMG2, PSTPIP1, PTEN, PTPRC, PUS1, RAB27A, RAC2, RAD51, RAD51C, RAG1, RAG2, RANBP2, RASGRP1, RASGRP2, RBCK1, RBM8A, RECQL4, REL, RELA, RELB, RFWD3, RFX5, RFXANK, RFXAP, RHOH, RIGI, RIPK1, RNASEH2A, RNASEH2B, RNASEH2C, RNF113A, RNF168, RNF31, RORC, RPGR, RPL11, RPL15, RPL18, RPL19, RPL23, RPL26, RPL27, RPL31, RPL35, RPL35A, RPL5, RPL9, RPS10, RPS15A, RPS19, RPS24, RPS26, RPS27, RPS28, RPS29, RPS7, RPSA, RSPH1, RSPH3, RSPH4A, RSPH9, RTEL1, RUNX1, SAMD9, SAMD9L, SAMHD1, SAR1B, SBF2, SCO2, SEC23B, SEC61A1, SEMA3E, SERPING1, SGPL1, SH2D1A, SH3BP2, SH3KBP1, SI, SIAE, SKIC2, SKIC3, SLC10A2, SLC19A2, SLC25A38, SLC26A3, SLC29A3, SLC35C1, SLC37A4, SLC39A7, SLC46A1, SLC51B, SLC5A1, SLC7A7, SLC9A3, SLX4, SMARCAL1, SMARCD2, SNX10, SP110, SPAG1, SPINK5, SPINT2, SPPL2A, SRP54, SRP72, STAT1, STAT2, STAT3, STAT4, STAT5B, STAT6, STIM1, STING1, STK4, STN1, STX11, STX3, STXBP2, TAOK2, TAP1, TAP2, TAPBP, TBX1, TBXA2R, TCF3, TCIRG1, TCN2, TERF2IP, TERT, TET2, TFRC, TGFB1, TGFBR1, TGFBR2, THBD, THPO, TICAM1, TIMM50, TINF2, TLR3, TLR7, TMC6, TMC8, TMPRSS15, TNFAIP3, TNFRSF11A, TNFRSF13B, TNFRSF13C, TNFRSF1A, TNFRSF4, TNFRSF6B, TNFRSF9, TNFSF11, TNFSF12, TONSL, TOP2B, TP53, TP63, TPP2, TRAF3, TRAF3IP2, TREX1, TRNT1, TSR2, TTC7A, TUBB1, TYK2, UBE2T, UNC13D, UNC45A, UNC93B1, UNG, USB1, VAV1, VIPAS39, VPS13B, VPS33B, VPS45, WAS, WDR1, WIPF1, WNT2B, WRAP53, XIAP, XRCC2, YARS2, ZAP70, ZBTB24, ZCCHC8, ZMYND10, ZNF341
Column: jhi_20250192_tables3.docx-0-Supplementary_Table_3_Genes_included_on_each_iteration_of_the_PI_panel_used_in_the_Jeffrey_s_Insights_program_4

Paper: PMC13682337
